Paper: PMC8955038
Source: Rummagene, which extracts columns of genes from supplementary tables. Genes are given as human symbols even where the study used another organism, and not in the table's order.

Column: ijms-23-03276.nxml--Genes
Caption: added to the real–time fluorescence quantitative amplification system, and all primers were listed in **Table 2**  Forward and reverse primers for qRT–PCRGADPHReverseNESTINGFAPTUBB3SOX1PAX6MAP2
Genes (5): TUBB3, GFAP, MAP2, SOX1, PAX6
